Paper: PMC10239522
Source: Rummagene, which extracts columns of genes from supplementary tables. Genes are given as human symbols even where the study used another organism, and not in the table's order.

Column: 41598_2023_36253_MOESM1_ESM.pdf-1-DRW
Caption: blue—the hybrid R. circinatus × R. fluitans. Populations numbers are explained in Supplementary Table **S1**  Supplementary Information
Genes (7): IRF1 LEPR MRO NID1 ROS1 SERPINA2 UBXN11
